Source: Rummagene, which extracts columns of genes from supplementary tables. Genes are given as human symbols even where the study used another organism, and not in the table's order.

Genes (5): METTL14, ALKBH5, YTHDF1, FTO, METTL3
Column: pyaf044.nxml-Table_1-m6A_regulator

Paper: PMC12309383
